Paper: PMC12728835 (part 2 of 2)
Source: Rummagene, which extracts columns of genes from supplementary tables. Genes are given as human symbols even where the study used another organism, and not in the table's order.

Column: 41587_2025_2853_MOESM4_ESM.xlsx-neuron_d20_Cyto-Gene
Genes (2341): A2M AAAS AARS1 ABAT ABCA2 ABCA3 ABCA7 ABCC10 ABCC5 ABCC8 ABCD1 ABHD16A ABHD2 ABHD4 ABLIM1 ABR ACAA1 ACACA ACD ACLY ACO1 ACO2 ACP2 ACSS2 ACTB ACTG1 ACTN4 ACTR1A ACTR2 ACVR1B ADA2 ADAMTS10 ADAMTS7 ADAMTSL1 ADCY1 ADCY3 ADCY5 ADCY6 ADCYAP1R1 ADD1 ADGRA3 ADGRB1 ADGRB2 ADGRG1 ADGRL1 ADGRL3 ADGRV1 ADORA1 ADSL AEBP1 AFF2 AGAP1 AGAP2 AGAP3 AGBL5 AGPAT1 AGPAT3 AGRN AHCYL2 AHDC1 AHNAK2 AIF1L AIP AJAP1 AKAP8L AKR1B1 AKT1 ALDH18A1 ALDH2 ALDH4A1 ALDH6A1 ALDOA ALG12 ALMS1 AMBRA1 AMER3 AMFR AMPD2 AMT ANAPC1 ANAPC11 ANK2 ANKFY1 ANKH ANKRD10 ANKRD13B ANKRD34A ANKRD36B ANKRD36C ANKS1A ANXA5 ANXA6 AP1B1 AP1M1 AP2A1 AP2A2 AP2B1 AP2M1 AP3B2 AP3D1 AP3S2 APBA1 APBA2 APBB1 APC2 APEH APH1A APLP1 APOBEC3C APP ARAF ARAP1 AREL1 ARF1 ARF3 ARF5 ARFGAP1 ARFGEF3 ARFIP2 ARHGAP1 ARHGAP33 ARHGAP35 ARHGAP4 ARHGDIA ARHGEF1 ARHGEF10L ARHGEF12 ARHGEF17 ARHGEF4 ARHGEF40 ARID1A ARIH2 ARL10 ARL16 ARL2 ARL6IP1 ARL6IP4 ARL8A ARMC6 ARMC9 ARMH3 ARNT2 ARPIN ARPIN-AP3S2 ARPP19 ARRB1 ARVCF ASAP3 ASB13 ASB6 ASIC1 ASIC4 ASMTL ASTN1 ASTN2 ATAT1 ATCAY ATF4 ATF6B ATG13 ATG2A ATG4B ATG9A ATN1 ATP13A1 ATP13A2 ATP1A2 ATP1A3 ATP1B2 ATP2A2 ATP2B3 ATP2B4 ATP5F1A ATP5F1B ATP5F1C ATP5IF1 ATP5MC3 ATP6AP1 ATP6AP2 ATP6V0A1 ATP6V0D1 ATP6V0E2 ATP6V1A ATP6V1F ATP8A2 ATP9A ATP9B ATPAF2 ATRN ATRNL1 ATXN10 ATXN2L ATXN7L3 AUTS2 B4GALNT1 B4GALNT4 B4GALT2 B4GALT3 BABAM1 BACE1 BACH2 BAG6 BAHCC1 BAHD1 BAIAP3 BAK1 BAP1 BASP1 BAZ2A BBS1 BCAP31 BCAR1 BCAS3 BCAT1 BCAT2 BCKDHA BCL2L1 BCL9L BCR BET1L BEX3 BIN1 BIRC6 BIVM-ERCC5 BLCAP BLTP1 BLTP2 BLTP3A BOP1 BPNT2 BRD2 BRD4 BRINP1 BRSK2 BSCL2 BSG BSN BTBD17 BTBD2 BTF3L4 C11orf68 C14orf132 C19orf47 C1QL4 C1orf159 C1orf198 C1orf226 C21orf58 C2CD4C C3orf70 C4B_2 C8orf33 CA11 CABIN1 CABLES2 CACFD1 CACNA1A CACNA1B CACNA1E CACNA1H CACNA2D2 CACNB1 CACNB3 CACNG2 CACNG4 CACNG7 CAD CADM1 CADM3 CADM4 CADPS CALM3 CALR CAMK1G CAMK2A CAMK2D CAMKV CAMSAP3 CAMTA2 CAND1 CANT1 CAP2 CAPN1 CAPN10 CAPN2 CAPNS1 CAPZB CARM1 CASC3 CASK CASKIN1 CASKIN2 CASTOR2 CBLN1 CBX5 CBX6 CCAR2 CCDC136 CCDC167 CCDC85C CCDC88C CCDC97 CCNI CCNK CCNY CCT3 CD24 CD276 CD63 CD99L2 CDC42 CDC42BPB CDC42EP4 CDH24 CDK16 CDK4 CDK5R1 CDK5R2 CDK9 CDKN1A CDS2 CEACAM19 CELF1 CELF3 CELF5 CELSR1 CELSR2 CELSR3 CENPT CENPV CEP170B CEP250 CERCAM CERS4 CERS6 CFL1 CHD3 CHD5 CHERP CHFR CHPF2 CHRNA4 CHRNB2 CIAO1 CIC CIRBP CKB CLASP2 CLASRP CLCN4 CLCN6 CLCN7 CLEC16A CLIC1 CLIP2 CLIP3 CLPB CLPTM1 CLPTM1L CLSTN1 CLSTN3 CLTA CLTB CLTC CLU CLUH CMIP CMTR1 CNIH2 CNNM2 CNNM3 CNOT12 CNPPD1 CNPY3 CNR1 CNRIP1 CNTFR CNTN1 CNTN2 CNTN6 CNTNAP2 CNTNAP3 CNTNAP3B CNTNAP5 COA1 COG4 COL1A1 COL1A2 COL26A1 COL2A1 COL3A1 COL4A1 COL4A2 COL5A1 COL6A1 COLGALT1 COPA COPG1 COPS6 COPS7B COPZ1 COQ8A COQ8B COQ9 CORO2B CORO7 COTL1 COX4I1 CPD CPE CPLX2 CPNE1 CPSF1 CPXM1 CRABP2 CRADD CRAT CREB3 CRIM1 CRIP2 CRKL CRMP1 CRTAP CRTC1 CS CSAD CSMD2 CSMD3 CSNK1D CSNK1E CSNK1G2 CSPG5 CSRP1 CTBP1 CTDNEP1 CTIF CTNNA2 CTNNB1 CTNNBIP1 CTNND2 CTSB CTSD CTTN CUBN CUEDC1 CUL7 CUL9 CUX2 CXADR CYB561A3 CYB5R3 CYFIP2 CYP26B1 DAB2IP DACT3 DAG1 DAZAP1 DBN1 DBNL DCAF11 DCAF12 DCAF15 DCAF7 DCAF8 DCAKD DCHS1 DCLK1 DCLK2 DCTN1 DCTN5 DCX DDA1 DDB1 DDOST DDR1 DDX17 DDX39B DDX41 DDX51 DDX54 DECR2 DELE1 DENND1A DENND2A DENND4B DENND5A DENND6B DERPC DESI1 DESI2 DGCR2 DGCR8 DGKD DGKZ DHCR24 DHCR7 DHDDS DHPS DHTKD1 DHX30 DHX34 DHX38 DIRAS1 DIS3L2 DISP2 DISP3 DKK3 DLG4 DLG5 DLGAP3 DLGAP4 DLST DMPK DMTN DMWD DMXL2 DNAH1 DNAJB5 DNAJC11 DNAJC5 DNALI1 DNM1 DNM2 DNM3 DNMT3A DOC2B DOCK3 DOK4 DOT1L DPAGT1 DPF1 DPF2 DPH7 DPP3 DPP6 DPYSL2 DPYSL3 DPYSL4 DPYSL5 DRAXIN DRG2 DROSHA DRP2 DSCAM DTD1 DTNB DTX4 DUOX1 DUSP4 DUSP8 DVL1 DVL2 DVL3 DXO DYNC1H1 DYNLRB1 DYRK1B DZIP1 EBF4 EBP ECEL1 EDC3 EDC4 EDIL3 EEF1A1 EEF1A2 EEF1B2 EEF1G EEF2 EFCC1 EFNB1 EFNB3 EFR3B EFTUD2 EGR1 EHD1 EHMT2 EI24 EIF3C EIF3I EIF3L EIF4A1 EIF4EBP2 EIF4G1 EIF4G2 EIF4G3 EIF5A ELAVL3 ELFN2 ELP1 ELP5 EMC1 EMC10 EMC4 EMD EMID1 ENDOV ENO1 ENTPD6 EP300 EP400 EPB41L1 EPB41L3 EPB41L4B EPHA6 EPHB1 EPHB2 EPHB3 EPHB4 EPHB6 EPN1 EPS8L1 ERAL1 ERBB2 ERBB4 ERCC8 ERG28 ERGIC1 ERGIC3 ERI3 ERLIN2 ERMARD ERV3-1 ERVK3-1 ESYT1 ETNK1 ETNK2 EVI5L EVL EWSR1 EXOC3 EXOC7 EXT2 EXTL3 F7 FAAP100 FADS1 FADS2 FAHD2A FAIM2 FAM120A FAM131B FAM13B FAM156B FAM168A FAM168B FAM171A1 FAM171A2 FAM193B FAM219A FAM222B FAM234B FAM241B FAM50A FAM89B FANCG FARP1 FARSA FASN FASTKD4 FAT1 FAT3 FAT4 FBL FBLN1 FBN1 FBN3 FBRS FBXL18 FBXL19 FBXO10 FBXO25 FBXO31 FBXW8 FDFT1 FDPS FGD1 FGF12 FGFR1 FGFR3 FGFRL1 FHIP1B FHL1 FHOD3 FKBP10 FKBP1A FKBP8 FKBP9 FKRP FLAD1 FLNA FLNB FLNC FLOT2 FLYWCH1 FMN2 FMNL3 FN1 FNDC4 FNDC5 FOCAD FOXK1 FOXP4 FOXRED2 FRAS1 FSCN1 FSD1 FSIP2 FTO FUS FXR2 FXYD6 FYRD1 G6PC3 G6PD GAA GAB2 GABARAP GABBR1 GABBR2 GABRA3 GABRB3 GAD1 GAK GAL3ST4 GALNT16 GANAB GAPDH GAREM2 GATAD2A GBA2 GBF1 GCN1 GDAP1L1 GDF11 GDI1 GDPD2 GFOD2 GGA1 GGT7 GIT1 GLG1 GLUD1 GLUL GLYCTK GMEB2 GMIP GMPPA GNA11 GNA12 GNAI2 GNAL GNAO1 GNAS GNAZ GNB1 GNB2 GNG2 GNG3 GNG4 GNL1 GNL3L GNPTAB GNS GOLGA3 GOLGA8A GOLGA8B GORASP1 GORASP2 GOT2 GPAA1 GPC1 GPC2 GPC3 GPC4 GPI GPM6A GPM6B GPR107 GPR137 GPR153 GPR162 GPR173 GPRIN1 GPS1 GPT2 GPX3 GPX4 GRAMD1A GREB1 GRHPR GRIA2 GRIK3 GRIK5 GRIN1 GRIN2D GRINA GRIPAP1 GRM2 GRN GSK3A GSK3B GSTP1 GSX1 GTF2F1 GTF2IRD1 GTF3C1 GTF3C2 GTF3C5 GTPBP1 GTPBP6 GUSB GYG2 GYS1 H1-0 H1-10 H1-4 H2AC11 H2AC13 H2AC14 H2AC16 H2AC20 H2AC21 H2AC6 H2AC8 H2BC18 H2BC4 H2BC5 H2BC7 H2BC9 H3-3B H3C2 H3C4 H4C11 H4C12 H4C3 H4C4 H4C5 H6PD HACD3 HACL2 HCFC1 HCN3 HCN4 HDAC5 HDAC6 HDGF HDHD5 HDLBP HECTD3 HECTD4 HECW1 HEMK1 HERC1 HERC2 HEXA HGS HGSNAT HIC1 HIC2 HID1 HIP1R HIPK2 HK1 HLA-A HLA-C HMGA1 HMGXB3 HNRNPA0 HNRNPA1 HNRNPA2B1 HNRNPAB HNRNPD HNRNPL HNRNPM HNRNPUL1 HOMER2 HPCAL4 HS6ST1 HSBP1 HSF1 HSPA1A HSPA8 HSPG2 HTT HUWE1 HYAL2 HYOU1 IDH2 IDH3G IDS IER2 IFT122 IFT52 IGDCC3 IGDCC4 IGF1R IGF2 IGF2BP1 IGFBP2 IGFBP4 IGFBP5 IGFBPL1 IGLON5 IGSF1 IGSF3 IGSF8 IGSF9 IGSF9B IL18BP ILDR2 ILF2 ILF3 ILK IMPDH2 INA INPP5F INPPL1 INSR INTS1 INTS3 IPO13 IPO9 IQCE IQGAP3 IQSEC1 IQSEC3 IRGQ IRS1 ISG20L2 ISLR2 ISYNA1 ITFG1 ITM2B ITM2C ITPK1 JPH3 JPH4 JPT1 JPT2 JRK JUP KALRN KANSL3 KAT2A KAT5 KAT8 KAZN KBTBD11 KCNA6 KCNB1 KCNC1 KCNC3 KCNH2 KCNIP2 KCNN1 KCNQ2 KCTD1 KCTD12 KCTD13 KCTD15 KCTD17 KCTD7 KDELR1 KDM1A KDM5C KDM6B KEAP1 KHSRP KIAA0319L KIAA0513 KIAA0930 KIAA1549L KIAA2013 KIF1A KIF1B KIF1C KIF21B KIF26B KIF3B KIF3C KIF5C KLC1 KLC2 KLC4 KLHDC3 KLHDC8A KLHDC8B KLHL1 KLHL22 KLHL25 KLHL36 KMT2B KMT2D KSR1 L1CAM LAMA1 LAMA2 LAMB2 LAMP2 LAMP5 LANCL2 LAPTM4B LARGE1 LARP1 LAS1L LASP1 LBH LDB1 LDHB LDOC1 LENG8 LETM1 LGALS3BP LGMN LIG1 LIMD2 LIMK1 LIMK2 LIN7A LINGO1 LLGL1 LMAN2 LMBR1L LMF1 LMNA LMNB2 LMTK1 LMTK2 LMTK3 LMX1B LONP1 LONRF2 LPAR2 LPCAT1 LPCAT3 LRBA LRIG1 LRP1 LRP10 LRP1B LRP2 LRP3 LRP4 LRP5 LRPAP1 LRRC14 LRRC3 LRRC41 LRRC47 LRRC4B LRRC55 LRRC8A LRRN1 LRRN2 LRWD1 LSAMP LSM2 LSS LTBP1 LTBP4 LY6G5B LZTR1 LZTS3 MACF1 MACROH2A1 MACROH2A2 MADD MAGED1 MAGED2 MAGED4 MAN1B1 MAN2A2 MAN2B2 MANEAL MAP1A MAP1B MAP1S MAP2K2 MAP3K10 MAP3K9 MAP4 MAP6 MAP7D1 MAPK3 MAPK8IP1 MAPK8IP2 MAPK8IP3 MAPKAP1 MAPKAPK2 MAPKBP1 MAPRE3 MAPT MARCHF4 MARCHF6 MARCHF9 MARCKSL1 MARK2 MARK4 MARS1 MARVELD1 MASP1 MAST1 MAST2 MAST3 MATCAP1 MAU2 MAVS MBD3 MBD6 MBOAT7 MCAM MCF2L MCM3AP MCM5 MCM7 MCOLN1 MCRIP1 MDC1 MDGA1 MDN1 MECP2 MED12 MED14 MED15 MED16 MED24 MED28 MED29 MEGF10 MEGF8 MEIS3 MEMO1 METRN MFN2 MFSD12 MGAT4B MGAT5 MGRN1 MICAL1 MICAL3 MICALL1 MIDN MIEF2 MIER2 MINK1 MKNK2 MLEC MLF2 MLLT1 MLLT11 MLLT6 MLST8 MLXIP MMP15 MMP24 MMS19 MN1 MNT MOB3A MOGS MOSPD3 MPI MPND MPP2 MPRIP MRC2 MRI1 MRPL2 MRPL4 MRPL49 MRPS11 MRPS18A MRPS25 MRTFA MSH5 MSI1 MSN MTA1 MTA2 MTCH1 MTCL2 MTCL3 MTFR1L MTHFR MTHFSD MTMR4 MTOR MTSS2 MTUS2 MVB12B MVD MXD4 MXRA7 MYBBP1A MYCBP2 MYCL MYD88 MYH10 MYH9 MYO18A MYO5A MYO9B MYT1 NAA40 NAA60 NABP2 NACAD NACC1 NADSYN1 NAGK NAIP NALF2 NAP1L4 NAPA NARF NAT10 NAV1 NBAS NBEA NBPF1 NBPF11 NBPF12 NBPF15 NBPF19 NCAM1 NCAN NCDN NCOR2 NCS1 NCSTN NDRG2 NDRG3 NDRG4 NDST1 NDUFA1 NDUFB10 NDUFB8 NDUFS5 NECAB2 NECTIN1 NECTIN2 NECTIN3 NEDD4L NEGR1 NELFB NEO1 NES NEURL4 NF1 NF2 NFASC NFE2L1 NFIX NGFR NGRN NHSL3 NIPSNAP1 NISCH NKAIN1 NKIRAS2 NLE1 NLGN2 NLGN3 NMNAT2 NNAT NOC2L NOL6 NOMO1 NOMO2 NONO NOP53 NOP9 NOTCH1 NOTCH2 NOTCH3 NOVA2 NPC1 NPHP3 NPHP4 NPIPA1 NPIPB3 NPTX1 NPTXR NRBP1 NRBP2 NREP NRM NRSN2 NRXN1 NRXN2 NSFL1C NSG1 NSG2 NSMF NT5C3B NT5DC2 NTM NTN1 NTNG2 NTRK2 NTRK3 NUCB1 NUDC NUDCD3 NUDT16L1 NUDT3 NUMA1 NUP155 NUP188 NUP210 NUP214 NUP85 NUP93 NUTF2 NUTM2D NXN NXPH4 NYNRIN OAZ2 OBSL1 OGDH OGG1 OGT OLFM1 ONECUT3 OPCML ORAI2 OS9 OSMR OTUB1 OTUB2 OTUD5 P2RX3 P3H1 P4HB P4HTM PABPC1 PABPC1L PABPN1 PACS1 PACS2 PAFAH1B2 PAIP2B PAK4 PALM PAM PAN2 PANK4 PARP6 PATZ1 PAX2 PBX2 PC PCBP1 PCBP2 PCBP4 PCDH1 PCDH11X PCDH19 PCDH7 PCDHAC1 PCDHB10 PCDHB13 PCDHB14 PCDHB16 PCDHB2 PCDHGA11 PCDHGB4 PCDHGB6 PCDHGB7 PCDHGC3 PCDHGC4 PCDHGC5 PCED1A PCLO PCMT1 PCNT PCNX2 PCNX3 PCSK7 PDE1B PDE4DIP PDK2 PDPK1 PDPR PDXK PDXP PDZD4 PEA15 PEG10 PELP1 PES1 PEX19 PEX26 PFAS PFKL PFKM PFN1 PFN2 PGAM1 PGAM2 PGAP1 PGAP3 PGD PGK1 PGRMC1 PGS1 PHB1 PHB2 PHC1 PHC2 PHF2 PHF21B PHGDH PHKA2 PHLDB1 PHLPP1 PI4K2A PI4KA PI4KB PIANP PIAS4 PIEZO2 PIGQ PIGT PIGU PIH1D1 PIK3C2B PIK3R2 PILRB PINK1 PIP4K2B PIP5K1C PITPNA PITPNM1 PITPNM3 PITRM1 PKD1 PKM PKN1 PLA2G15 PLA2G6 PLBD2 PLCE1 PLCG1 PLCH2 PLCXD1 PLD3 PLEC PLEKHA4 PLEKHG2 PLEKHG4B PLEKHG5 PLEKHH1 PLEKHM1 PLEKHM2 PLEKHO1 PLOD1 PLP1 PLPPR1 PLPPR2 PLPPR3 PLSCR3 PLTP PLXNA1 PLXNA2 PLXNA3 PLXNA4 PLXNB1 PLXNB2 PNCK PNMA1 PNPLA3 PNPLA6 PODXL2 POLD1 POLD2 POLDIP2 POLE POLL POLM POLR1A POLR2A POLR2E POLR3H POLRMT POM121 POM121C POMK POMT1 POMT2 PORCN POTEF PPAN-P2RY11 PPFIA3 PPIA PPIE PPIL2 PPIP5K1 PPM1G PPM1L PPME1 PPP1CA PPP1R16A PPP1R26 PPP1R3E PPP1R7 PPP1R9B PPP2CB PPP2R1A PPP2R2B PPP2R2C PPP2R5B PPP2R5D PPP5C PPP6R1 PPP6R2 PRAF2 PRAG1 PREX1 PRKAB1 PRKACA PRKAR1B PRKCA PRKCG PRKCSH PRKCZ PRKD2 PRKDC PRKX PRMT1 PRMT2 PRPF19 PRPF31 PRPF40B PRPF6 PRPF8 PRR12 PRR3 PRR36 PRR4 PRRC2A PRRC2B PRRT2 PRRT4 PRTFDC1 PRXL2B PSAP PSD PSD2 PSKH1 PSMB2 PSMC3 PSMD13 PSMD2 PSMD3 PSMD8 PSME3 PSMF1 PSRC1 PTBP1 PTK7 PTMS PTPA PTPN18 PTPN23 PTPN5 PTPRD PTPRF PTPRN PTPRN2 PTPRO PTPRS PTPRZ1 PTTG1IP PUF60 PXDN PXN PYGB QARS1 QSOX1 QSOX2 R3HDM4 RAB11B RAB11FIP4 RAB15 RAB1B RAB2B RAB35 RAB36 RAB3A RAB3C RAB3D RAB5B RAB5C RAB6B RAB7A RAB8A RABEPK RABL2A RABL2B RABL6 RAC1 RACK1 RAD54L2 RAI1 RALGAPA1 RALGDS RALGPS1 RALY RAN RANBP17 RANGAP1 RAPGEF1 RARA RASA4 RASGRF2 RASL10B RAVER1 RBBP9 RBFOX1 RBM10 RBM15B RBM19 RBM3 RBM4 RBP1 RCC1L REC8 REEP1 REEP2 RELA RELN REPIN1 REPS1 RERE RETREG2 REXO1 RFX1 RFXANK RGL2 RGMA RGMB RGP1 RGS12 RGS8 RHBDD2 RHOA RHOBTB2 RHOC RHOT2 RIMS3 RIMS4 RIPOR1 RND2 RNF121 RNF123 RNF157 RNF167 RNF187 RNF213 RNF220 RNF26 RNF31 RNF40 RNF44 RNFT2 RNPS1 ROBO1 ROBO3 ROGDI RPA2 RPL13A RPL15 RPL17-C18orf32 RPL24 RPL26 RPL29 RPL3 RPL31 RPL35A RPL36A RPL37A RPL4 RPL41 RPL7 RPL7A RPL8 RPL9 RPLP0 RPN1 RPN2 RPS12 RPS18 RPS2 RPS20 RPS23 RPS3 RPS3A RPS4X RPS5 RPS6KA2 RPS6KL1 RPS8 RPS9 RPSA RPTOR RPUSD2 RRP7A RTL10 RTL5 RTL6 RTL8C RTN1 RTN3 RTTN RUNDC3A RUNX1T1 RUSC1 RUSC2 RUSF1 RUVBL2 RYR2 SAE1 SALL2 SAMD1 SAMD4B SAP30BP SARAF SARM1 SBF1 SBK1 SCAF1 SCAMP3 SCAMP4 SCAMP5 SCAP SCARA3 SCD SCD5 SCN2A SCN3B SCN8A SCN9A SCRIB SCRT1 SCUBE1 SCUBE3 SDC3 SDHA SDK1 SDK2 SEC14L1 SEC16A SEC24C SEC61A1 SEC61A2 SELENON SELENOT SELENOW SEMA3F SEMA4A SEMA4C SEMA4G SEMA5A SEMA5B SEMA6A SEMA6B SEMA6C SENP3 SEPTIN3 SEPTIN5 SEPTIN6 SEPTIN9 SERPING1 SERPINH1 SET SETD1A SEZ6L SEZ6L2 SF1 SF3A2 SF3B3 SF3B4 SFI1 SFT2D2 SFXN3 SGSM2 SGSM3 SGTA SH2B1 SH3BGRL3 SH3BP2 SH3BP5L SH3GL1 SH3KBP1 SH3PXD2B SHANK1 SHC1 SHC2 SHC3 SHISA5 SHISA6 SHISA7 SHKBP1 SHMT2 SHPK SHROOM2 SIDT2 SIGMAR1 SIN3B SIPA1L3 SIRPA SIRT2 SKI SKIC2 SLAIN1 SLC11A2 SLC12A5 SLC12A6 SLC12A9 SLC16A2 SLC19A1 SLC1A2 SLC1A4 SLC1A5 SLC20A1 SLC22A17 SLC22A23 SLC23A2 SLC25A1 SLC25A11 SLC25A22 SLC25A23 SLC25A44 SLC25A5 SLC25A6 SLC27A4 SLC29A4 SLC35A4 SLC35E2B SLC35F1 SLC35F6 SLC35H1 SLC36A1 SLC38A10 SLC38A7 SLC39A13 SLC39A6 SLC39A9 SLC43A2 SLC44A2 SLC46A1 SLC48A1 SLC49A4 SLC4A2 SLC4A3 SLC4A5 SLC4A8 SLC5A3 SLC5A6 SLC66A2 SLC6A1 SLC6A6 SLC6A8 SLC6A9 SLC7A6 SLC8A2 SLC8A3 SLC9A7 SLIT1 SLIT2 SMAP2 SMARCA4 SMARCB1 SMARCD1 SMARCD3 SMC1A SMG1 SMG5 SMG9 SMIM10L2A SMO SMOC1 SMOX SMPD3 SMPD4 SNAP91 SND1 SNN SNPH SNRNP200 SNRNP25 SNRNP70 SNRPA SNRPB SNRPD2 SNRPD3 SNRPE SNRPN SNU13 SNX19 SNX33 SOCS2 SOCS7 SOD1 SORBS3 SORCS1 SORCS2 SORL1 SORT1 SOX12 SOX13 SOX3 SPARC SPDYE2B SPEG SPG11 SPG21 SPG7 SPIDR SPNS1 SPOCK2 SPPL2B SPRING1 SPTAN1 SPTBN1 SPTBN2 SRC SRCAP SRCIN1 SREBF1 SREBF2 SRF SRI SRP14 SRPRB SRR SRRM2 SRRM3 SRRM4 SRRT SRSF3 SSR2 SSRP1 ST3GAL2 ST6GAL2 ST8SIA2 STARD10 STARD3 STARD7 STIMATE-MUSTN1 STK11 STK11IP STK16 STK25 STK36 STK40 STMN1 STMN3 STMN4 STRADA STRADB STRN4 STS STT3A STX1B STXBP1 STXBP5 SUGP2 SULF2 SULT4A1 SUMO1 SUMO3 SUN1 SUN2 SUPT5H SURF4 SV2A SVOP SYDE1 SYMPK SYN1 SYNGAP1 SYNGR1 SYP SYT11 SYT13 SYT15 SYT3 SYT4 SYT7 SYVN1 SZT2 TAB1 TAF10 TAF15 TAF1C TAF9B TANC2 TAOK2 TBC1D13 TBC1D16 TBC1D17 TBC1D24 TBC1D9B TBCD TBKBP1 TBL3 TCEAL5 TCF25 TCF3 TCF7L1 TCTN2 TEAD2 TECPR1 TECR TELO2 TENM1 TENM2 TENM3 TENM4 TERF2IP TEX261 TFE3 TGFBRAP1 TGIF2-RAB5IF THAP4 THBS3 THBS4 THOP1 THRA THSD4 THSD7A THY1 TIMM10B TIMM44 TIMM50 TIMP2 TINF2 TKT TKTL1 TLCD3B TLE2 TLE3 TLE5 TLN1 TLN2 TLX1 TM7SF3 TM9SF4 TMBIM6 TMCO6 TMED1 TMED2 TMED4 TMEM106C TMEM115 TMEM121B TMEM127 TMEM130 TMEM131 TMEM131L TMEM132A TMEM151B TMEM164 TMEM175 TMEM178B TMEM201 TMEM245 TMEM255A TMEM259 TMEM35A TMEM44 TMEM59 TMEM59L TMEM63B TMEM63C TMEM8B TMEM9 TMEM94 TMEM97 TMEM98 TMSB4X TMTC2 TMTC4 TNFRSF21 TNPO2 TNRC18 TOM1 TOM1L2 TOMM40 TOP2B TOP3A TOP3B TOP6BL TOR1A TOX2 TP53 TP53I11 TP53INP2 TPD52L2 TPGS2 TPI1 TPP1 TPPP TPRG1L TPST1 TPT1 TPTEP2-CSNK1E TRAF3 TRAF4 TRAF7 TRAIP TRAP1 TRAPPC1 TRAPPC12 TRAPPC2L TRAPPC9 TRIM17 TRIM27 TRIM28 TRIM3 TRIM41 TRIM67 TRIO TRIOBP TRMT1 TRO TRPC4AP TRPM3 TRRAP TRUB2 TSC2 TSPAN11 TSPAN14 TSPAN17 TSPAN18 TSPAN3 TSPAN7 TSPOAP1 TSPYL2 TSPYL4 TSPYL5 TSR2 TTC28 TTC3 TTLL11 TTLL12 TTLL3 TTLL4 TTN TTYH1 TTYH3 TUB TUBA1A TUBA1B TUBA1C TUBA8 TUBB TUBB2A TUBB2B TUBB3 TUBB4A TUBB4B TUBB6 TUBG1 TUBG2 TUBGCP2 TUBGCP4 TUBGCP6 TUFM TUG1 TUSC3 TXLNA TXN2 TXNDC5 TYK2 TYRO3 UBA1 UBA52 UBAP2 UBAP2L UBB UBC UBE2A UBE2G2 UBE2L3 UBE2M UBE2O UBE2QL1 UBE2V1 UBE2Z UBE4A UBFD1 UBL5 UBL7 UBN1 UBQLN1 UBQLN2 UBQLN4 UBR4 UBTF UBXN6 UCHL1 UCP2 UGGT1 UHRF1 ULK1 ULK2 UNC13A UNC13B UNC5A UNC5B UNK UPF1 URB1 URM1 USB1 USF2 USP11 USP19 USP20 USP22 USP35 USP5 USP9X VAC14 VAMP2 VANGL2 VARS1 VAT1 VAT1L VAV2 VCAN VCP VGF VHL VKORC1 VOPP1 VPS11 VPS18 VPS26B VPS35L VPS39 VPS4A VPS51 VPS52 VPS53 VSTM2L WASF1 WASF3 WBP1 WBP2 WDR13 WDR19 WDR26 WDR27 WDR45 WDR6 WDR62 WDR91 WDTC1 WFS1 WIZ WLS WNK1 WNK2 WNT7B WSB1 WWC3 XKR7 XPO5 XPO6 XPR1 XRCC6 XXYLT1 YBX1 YIPF3 YLPM1 YWHAB YWHAE YWHAG YWHAH YWHAQ YWHAZ ZBTB17 ZBTB3 ZBTB46 ZBTB48 ZC3H4 ZC3H7B ZC4H2 ZCCHC14 ZDHHC22 ZDHHC8 ZDHHC9 ZER1 ZFAND6 ZFAT ZFHX2 ZFHX3 ZFYVE26 ZFYVE27 ZIC1 ZMIZ1 ZMIZ2 ZMYM3 ZNF124 ZNF207 ZNF213 ZNF219 ZNF276 ZNF316 ZNF324 ZNF335 ZNF423 ZNF428 ZNF460 ZNF48 ZNF513 ZNF577 ZNF618 ZNF646 ZNF672 ZNF687 ZNF703 ZNF71 ZNF747 ZNF777 ZNF783 ZNF785 ZNF853 ZNF862 ZNHIT1 ZSWIM4 ZSWIM5 ZSWIM8 ZYX ZZEF1
